Paper: PMC11274928
Gene lists read by software from the paper's tables and supplementary files (Rummagene). Names were converted to human gene symbols, whatever the organism studied; row order is not kept.

Column: biomolecules-14-00791.nxml-Table_1-DUBs
Genes (10): USP7, BAP1, USP1, USP39, UCHL1, USP47, USP11, OTUB1, USP9X, USP22

Column: biomolecules-14-00791.nxml-Table_2-Pathways
Genes (11): PRKN, USP7, IRS4, TRAIP, USP47, USP9X, USP22, COL6A1, COPS5, SPOP, BAP1
